Paper: PMC11905412
Source: Rummagene, which extracts columns of genes from supplementary tables. Genes are given as human symbols even where the study used another organism, and not in the table's order.

Column: jcav16p2015s2.xlsx-Additional_table-Unnamed_0
Genes (68): LTA GDNF TIMP1 EGF VEGFA ICAM3 CSF2 IL1RN BTC NTF4 FGF9 CNTF CXCL9 HGF PGF VEGFD CXCL13 CCL26 FGF7 IL11 KITLG CXCL11 CCL27 IL5 XCL1 TNF TYRO3 CX3CL1 CCL25 FGF6 TNFSF14 IL15 IL2 CSF3 IGFBP6 CCL2 TGFB1 IL4 IGFBP3 IGFBP4 CCL13 CCL4 IL7 IFNG CCL7 IGFBP1 PLAUR MIF IL3 NTF3 IGF1 CCL1 CCL8 IL13 IL10 BDNF TNFRSF18 CCL3 CXCL5 CCL5 IL17A CCL11 CCL17 ICAM1 CXCL8 FGF4 CCL24 IL6
